Paper: PMC11407388
Source: Rummagene, which extracts columns of genes from supplementary tables. Genes are given as human symbols even where the study used another organism, and not in the table's order.

Column: YRER_29_2398891.nxml-Table_1-Gene
Genes (5): CAT, GAPDH, SIRT1, SOD1, SOD2
